Paper: PMC12568465
Gene lists read by software from the paper's tables and supplementary files (Rummagene). Names were converted to human gene symbols, whatever the organism studied; row order is not kept.

Column: DataSheet1.pdf-3-Unnamed_0
Genes (5): BNIP3, BNIP3L, MTFP1, NIPSNAP2, SPATA33
